Gene lists read by software from the paper's tables and supplementary files (Rummagene). Names were converted to human gene symbols, whatever the organism studied; row order is not kept.

Genes (6): AFMID DOLK MAP3K14 HP STS RELN
Column: MIS2012-173685.nxml--Patient
Caption: total of 10 patients (7 women and 3 men) were treated using this technique (**Table 1**)JBDKHSJLKFESRSBPSRRL

Paper: PMC3414079
